Paper: PMC3162130
Source: Rummagene, which extracts columns of genes from supplementary tables. Genes are given as human symbols even where the study used another organism, and not in the table's order.

Column: v1.xml-Table_4-Gene_Symbol
Genes (41): SNX30, ATOH8, SLC39A4, SOX9, ANKRD1, ARHGDIB, CYP2S1, ZNF292, BCL2L11, GADD45G, ZFHX3, FZD5, NUAK2, LRIG1, ZNF318, MYOZ2, VASN, PCYT1A, MPP2, TPST2, PIK3R3, CYP1B1, TNFAIP2, DENND2B, PTPN14, ANKRD12, NR1D1, CXCL1, ARPC5, PDCD10, GADD45B, IRF1, SNAI1, ZDHHC21, POLR1F, NR1H4, RNF6, ASAH1, HHEX, BMPR2, MED24

Column: v1.xml-Table_4-Gene_Symbol_1
Genes (44): SOX9, MTMR12, CMPK1, MAFF, TXNDC5, H6PD, PDGFA, ZEB1, ZNF219, LGALS8, GPC1, IGFBP6, IRF1, USP18, CYP2S1, ABCB6, PRKRA, AKAP12, FOXA2, ZMIZ1, RAP1GAP2, FBXL14, TNFAIP2, OSBPL2, PRKCSH, HHEX, FBLN1, ENC1, ZFHX3, SMPDL3B, VASN, CYP1B1, ARRDC3, EGR1, CAMK2N1, TLR7, STAU2, ENTPD5, PTPN14, GMPR, H4C14, RREB1, LMAN2L, BST2

Column: v1.xml-Table_4-Gene_Symbol_2
Genes (42): SNN, PAPSS1, SEC61A2, SMAD1, SLC30A6, CLN6, TCIRG1, GMPR, SOCS5, MCC, ARRDC3, NFAT5, SEC61A1, TPCN2, CHMP3, HDAC2, CYP2S1, FBXO9, IFNAR2, DERL2, TOLLIP, SLC9B2, TNFAIP2, HHEX, PCDH1, ARHGAP24, NUCB1, SCHIP1, FEM1B, SLC1A4, LMAN2L, UBTD2, TNXB, SLC22A5, FLRT3, ARHGAP12, PIK3R3, OLFML3, RRAGC, PTGES, DAP, TECR

Column: v1.xml-Table_5-Cell_Compartment_Comparison
Genes (9): TNFAIP2, SOX9, VASN, CYP1B1, PTPN14, CYP2S1, HHEX, ZFHX3, IRF1

Column: v1.xml-Table_5-Unnamed_3
Genes (6): GMPR, ARRDC3, HHEX, CYP2S1, TNFAIP2, LMAN2L
